Source: Rummagene, which extracts columns of genes from supplementary tables. Genes are given as human symbols even where the study used another organism, and not in the table's order.

Genes (6): F2 F7 F5 F3 F8 ATP5PF
Column: pharmaceutics-13-01187.nxml--Formulations; pharmaceutics-13-01187.nxml--Formulation
Caption: The mechanical characteristics of film formulations are displayed in **Table 3**  Mechanical and mucoadhesive properties of film formulations composed of polyvinyl alcohol (PVA), polyvinylpyrrolidone (PVP), ethylcellulose (EC) and tramadol (10%, w/w). The results represent the mean (± standard deviation) of at least three of the replicate samples analyzedF1F2F3F4F5F6F7F8F9 (C)F10 (C)

Paper: PMC8399036
